Paper: PMC8661034 (part 4 of 4)
Source: Rummagene, which extracts columns of genes from supplementary tables. Genes are given as human symbols even where the study used another organism, and not in the table's order.

Column: Table3.XLSX-Sheet1-Unnamed_19
Caption: Click here for additional data file
Genes (1308): AAAS, AAGAB, AAMP, AAR2, AASDH, AATF, ABCB7, ABCE1, ABCF1, ABHD11, ABHD16A, ABRAXAS2, ABT1, ACOX1, ACP1, ACP6, ACTR5, ACTR6, ADAT1, ADAT3, ADCK1, ADCK5, ADSL, AEBP2, AGBL5, AGPAT2, AGPAT5, AHCTF1, AHI1, AIMP2, AIP, AK1, AKAP10, AKAP17A, AKTIP, ALAD, ALDH18A1, ALG10, ALG11, ALG3, ALG5, ALG8, AMDHD1, AMMECR1, ANAPC1, ANAPC10, ANAPC4, ANAPC7, ANGEL2, ANKLE2, ANKMY1, ANKRD13C, ANKRD54, ANLN, APEX1, APPBP2, APRT, AREL1, ARFGAP3, ARHGAP11A, ARHGAP18, ARHGAP19, ARHGEF39, ARID1B, ARL6, ARMC2, ARMC3, ARMC6, ARV1, AS3MT, ASCC2, ASH2L, ASL, ASPM, ASTE1, ATAD2B, ATAT1, ATG12, ATG14, ATM, ATP13A1, ATPAF2, ATR, ATXN3, AURKA, B4GALT7, B4GAT1, BAG1, BAG2, BARD1, BAZ1B, BBS2, BBS5, BBS7, BCAS2, BCL3, BCS1L, BIVM, BLZF1, BMS1, BOP1, BPNT1, BPNT2, BPTF, BRAP, BRIX1, BTBD9, BTD, BUB3, BUD13, BUD31, BYSL, C1D, C2CD3, C2CD5, CACTIN, CASD1, CASP2, CASZ1, CATIP, CCDC125, CCDC13, CCDC157, CCDC170, CCDC174, CCDC191, CCDC33, CCDC39, CCDC40, CCDC47, CCDC57, CCDC77, CCDC78, CCDC83, CCDC97, CCNB2, CCNB3, CCNF, CCNG2, CCT6A, CD2BP2, CDC20, CDC6, CDC7, CDK1, CDK10, CDK20, CDK9, CDT1, CDYL, CENPI, CENPN, CENPO, CEP120, CEP128, CEP131, CEP152, CEP162, CEP192, CEP43, CEP57L1, CEP76, CEP78, CEP83, CEP89, CEP97, CERS1, CETN3, CFAP144, CFAP157, CFAP161, CFAP184, CFAP206, CFAP221, CFAP251, CFAP263, CFAP43, CFAP45, CFAP52, CFAP53, CFAP70, CFAP73, CFAP99, CHAF1B, CHEK1, CHEK2, CHMP7, CHST14, CHTF18, CIBAR1, CLASRP, CLNS1A, CLP1, CLPTM1, CLPTM1L, CLXN, CMSS1, CMTR2, CNOT1, CNOT10, CNOT2, CNTLN, COA7, COA8, COASY, COG1, COG2, COG8, COQ5, COX10, COX18, CPSF2, CPSF3, CRB1, CROT, CRPPA, CRYL1, CRYZ, CSDE1, CSK, CSNK1A1, CSTF2, CTNNA1, CTR9, CTU2, CUEDC2, CWC15, CWF19L1, CWF19L2, CYFIP2, CYP2U1, DAG1, DAXX, DBR1, DCAF12, DCAF17, DCAF7, DCAKD, DCLRE1C, DCP1A, DCP2, DCPS, DCTD, DCTN2, DDB2, DDI2, DDX20, DDX21, DDX24, DDX28, DDX31, DDX43, DDX46, DDX47, DDX5, DDX52, DDX54, DDX55, DDX56, DEPDC1B, DEPDC5, DERA, DGCR8, DHDDS, DHODH, DHPS, DHX30, DHX33, DIS3, DISP3, DLST, DMAP1, DNA2, DNAAF10, DNAAF19, DNAAF5, DNAH7, DNAI4, DNAI7, DNAJC1, DNAJC10, DNAJC2, DNAJC25, DNAJC27, DNAJC7, DNAJC8, DNAJC9, DNMT1, DNPH1, DNTTIP2, DOLPP1, DPCD, DPH2, DPH5, DPP3, DPP9, DPY19L3, DRC12, DRC2, DRG2, DSTYK, DTL, DTYMK, DUS2, DUS3L, DZANK1, DZIP1L, E2F4, EAPP, EBNA1BP2, ECH1, ECT2, ECT2L, EDC3, EDC4, EDEM1, EEA1, EEF1E1, EEPD1, EFCAB7, EFHC1, EFHC2, EFTUD2, EI24, EIF2A, EIF2AK1, EIF2B3, EIF2B4, EIF2S2, EIF3C, EIF3G, EIF3I, EIF3K, EIF3M, ELAC1, ELAC2, ELP3, ELP4, EMC10, EMC4, EMC8, ENGASE, ENKD1, ENO4, ENTPD4, EPB41L4A, EPB41L5, ERAL1, ERCC6L, ERCC6L2, ERCC8, ERH, ERI1, ERICH3, ERLEC1, ERP44, ESCO2, ESF1, EXD1, EXD3, EXO1, EXO5, EXOC5, EXOSC1, EXOSC10, EXOSC2, EXOSC3, EXT2, EXTL3, F8A2, FAABTP, FAF1, FAM114A2, FAM161A, FAM185A, FAM20B, FAM228A, FAM91A1, FANCI, FANCM, FASTKD1, FASTKD4, FASTKD5, FBXL6, FBXO16, FBXO28, FBXO38, FBXO9, FBXW10, FBXW2, FCHSD2, FCSK, FDPS, FGFR1OP2, FICD, FLAD1, FLII, FNTB, FOCAD, FOXN4, FOXRED2, FPGT, FRAS1, G2E3, GAK, GALE, GALNT10, GALT, GAPVD1, GBA2, GBF1, GBP4, GCNA, GDPGP1, GEMIN2, GEMIN5, GET1, GET3, GET4, GFER, GFM1, GFM2, GID4, GINS1, GINS2, GINS4, GLE1, GLOD4, GLRX3, GLYCTK, GLYR1, GM2A, GMDS, GMPS, GNL1, GNL2, GNPTAB, GNPTG, GOLGA1, GOLGA2, GOLGA3, GOLPH3, GORASP2, GPAA1, GPANK1, GPATCH1, GPATCH3, GPATCH4, GPCPD1, GPHRB, GPN2, GPR180, GPS1, GPS2, GPX7, GRIPAP1, GRWD1, GSAP, GTF2B, GTF2E2, GTF2F1, GTF2H4, GTPBP4, HACL2, HAGH, HAUS1, HAUS3, HAUS6, HAUS7, HBP1, HBS1L, HEATR1, HEATR3, HEATR6, HELLS, HELQ, HENMT1, HERC2, HFM1, HGS, HIRA, HLCS, HLTF, HM13, HMCN2, HMG20A, HORMAD1, HPDL, HPS3, HSCB, HSPBAP1, HSPD1, HTT, HUS1B, HUWE1, HYI, IARS1, ICMT, IDUA, IFT27, IFT52, IFT57, IFT74, IFT80, IFT88, IK, ILF2, IMMP1L, IMP4, ING1, ING3, INPP1, INPP5E, INPP5F, INTS1, INTS10, INTS13, INTS4, INTS7, INTS8, INTU, IPO7, IPPK, IQCB1, IQUB, IRAK1BP1, ISY1, ITFG2, IZUMO1R, JMJD6, JOSD1, KANSL2, KAT2A, KAT8, KATNAL1, KATNAL2, KBTBD4, KDM1A, KDM3B, KIF14, KIF15, KIF18A, KIF22, KIF23, KIF6, KIN, KLF13, KLF17, KLHDC8B, KNTC1, KRR1, KYNU, LARGE2, LARP7, LARS2, LDAH, LENG8, LIG4, LIN37, LIN54, LIN9, LIPT1, LPCAT3, LRP2BP, LRP6, LRPPRC, LRRC45, LRRC57, LRRC9, LRRCC1, LRRIQ3, LTN1, LTV1, LYST, MAD1L1, MADD, MAEA, MAF1, MAK, MAK16, MAP2K6, MAP3K4, MAPDA, MAPK15, MAPK7, MAPKAP1, MARS2, MBD2, MBIP, MBTPS1, MBTPS2, MCAT, MCC, MCM3AP, MCM5, MCM7, MCMBP, MCRS1, MCU, MDH1B, MED14, MED18, MED21, MED7, METAP1, METAP1D, METTL13, METTL14, METTL15, METTL3, METTL5, METTL8, METTL9, MFAP1, MFSD1, MGAT5, MGLL, MIIP, MKRN1, MKS1, MLH1, MMAA, MMS19, MND1, MNS1, MOCS1, MOCS2, MORF4L1, MOS, MPHOSPH10, MPND, MPPE1, MRGBP, MRPL13, MRPL14, MRPL15, MRPL17, MRPL19, MRPL2, MRPL24, MRPL38, MRPL4, MRPL45, MRPL47, MRPL49, MRPL54, MRPS10, MRPS16, MRPS22, MRPS27, MRPS28, MRPS9, MRTO4, MSTO1, MTIF2, MTO1, MTOR, MTPAP, MTRR, MUS81, MYBBP1A, MYG1, NAA10, NAA25, NAGS, NANP, NAPRT, NARS2, NAT10, NBAS, NBEAL1, NCAPD2, NCAPD3, NCAPG, NCAPH, NCAPH2, NCBP2, NCKAP1, NCKIPSD, NCOA5, NCSTN, NDC80, NDOR1, NDUFAF1, NDUFAF6, NDUFB4, NEDD1, NEK11, NEK2, NEK7, NEK9, NELFB, NELFCD, NEURL2, NFKBIL1, NGLY1, NHP2, NICN1, NINL, NISCH, NLE1, NMD3, NME8, NOB1, NOC2L, NOC4L, NOL10, NOL6, NOL9, NOM1, NOP14, NOP2, NOP53, NOP56, NOP58, NOP9, NOSIP, NOXRED1, NPC1, NPRL3, NR2C2, NRF1, NSDHL, NSUN2, NSUN4, NSUN5, NTHL1, NTMT1, NUBP1, NUCLEOLIN, NUDCD1, NUDT1, NUDT13, NUDT21, NUDT9, NUP133, NUP160, NUP188, NUP210, NUP214, NUP43, NUP85, NUP88, NUP98, NUS1, NVL, ODAD1, ODAD3, OFD1, OGFOD1, OGFOD3, OLA1, ORC2, ORC4, ORC5, OSBPL9, OSGEP, OXA1L, OXSM, PAF1, PAIP1, PAK1IP1, PAK4, PAN3, PARD3, PARN, PARP16, PARP2, PARPBP, PASK, PBK, PCID2, PCSK7, PDCD11, PDCD6, PDCD6IP, PDCL3, PDXDC1, PDZD8, PECR, PELO, PEX13, PEX16, PEX2, PEX26, PEX7, PFAS, PFDN1, PGAM5, PGAP1, PGAP4, PGGT1B, PHETA1, PHF10, PHF5A, PIBF1, PIF1, PIGG, PIGN, PIGO, PIGU, PIK3C3, PIK3R4, PIKFYVE, PIN1, PINX1, PKMYT1, PLA2G7, PLD6, PMM2, PMPCA, PMS1, PMS2, PNO1, POC5, POFUT1, POGLUT1, POLA1, POLA2, POLB, POLD2, POLE, POLE2, POLG, POLG2, POLH, POLR1A, POLR1E, POLR1F, POLR2D, POLR2F, POLR3B, POLR3C, POLR3E, POLR3H, POMT1, POP1, POP4, POP5, POT1, PPAN, PPAT, PPCS, PPID, PPIE, PPIH, PPIL2, PPIL4, PPM1G, PPP1R42, PPP2CB, PPP2R3C, PRDM10, PRDM14, PREB, PRELID3B, PREPL, PRIM1, PRIM2, PRIMPOL, PRKDC, PRMT2, PRMT3, PRMT5, PRPF18, PRPF3, PRPF38A, PSAT1, PSMB3, PSMD1, PSMD13, PSMD6, PSMD8, PSPH, PTAR1, PTCD3, PTDSS2, PTP4A1, PTS, PUM3, PUS1, PUS3, PWP1, PWP2, PWWP2B, PYM1, QTRT1, R3HCC1L, RAB10, RAB6A, RABAC1, RABEPK, RABIF, RAD1, RAD17, RAD18, RAD50, RAD51, RAD54L, RAD54L2, RAD9A, RAE1, RALGAPA1, RANBP1, RB1, RBBP5, RBM17, RBM19, RBM22, RBM26, RBM28, RBM45, RBSN, RCC1, RCC2, RCL1, RECQL4, RECQL5, REV1, REXO1, RFC1, RFC2, RFC3, RFC4, RFC5, RFWD3, RIF1, RIOK1, RIOK2, RNASEH1, RNASEH2A, RNF10, RNF139, RNF17, RNF216, RNF32, RNPC3, ROPN1L, ROS1, RPA1, RPA2, RPAP1, RPAP2, RPAP3, RPF1, RPF2, RPS6KL1, RPUSD1, RPUSD2, RPUSD4, RRAGA, RRP12, RRP15, RRP7A, RTEL1, RTF1, RTTN, RUNDC3B, RWDD1, SAC3D1, SART1, SASS6, SCAP, SCO1, SCYL2, SDAD1, SDCCAG8, SDR42E1, SEC13, SEH1L, SELENOI, SENP8, SERAC1, SERGEF, SETD4, SF3A1, SF3B2, SF3B4, SFI1, SFSWAP, SGCD, SHPRH, SHQ1, SIL1, SIRT3, SIRT7, SKA1, SKP2, SLBP, SLC10A7, SLC15A4, SLC22A15, SLC25A16, SLC25A19, SLC25A35, SLC25A43, SLC26A11, SLC28A1, SLC30A5, SLC30A9, SLC33A1, SLC35A1, SLC35B1, SLC35B2, SLC35B4, SLC35D4, SLC38A10, SLC38A7, SLC38A9, SLC39A7, SLC61A1, SLC67A1, SLC75A1, SLC7A4, SLC9A8, SLC9B2, SLC9D1, SLU7, SMC3, SMC5, SMC6, SMCHD1, SMG1, SMG6, SMG8, SMG9, SMNDC1, SMPD4, SNRNP200, SNRNP25, SNRNP40, SNRNP70, SNRPD1, SNRPD2, SNRPE, SNW1, SNX12, SNX13, SNX17, SNX29, SPAG7, SPDYA, SPEF2, SPG11, SPNS3, SPOUT1, SPPL3, SPTLC1, SRBD1, SRD5A1, SREK1, SRM, SRP68, SRPRB, SRRM2, SRRT, SSB, SSU72, ST6GALNAC3, STK3, STK36, STK40, STUB1, STX6, STX8, STXBP4, STYXL1, SUFU, SUGCT, SUMF2, SUPT7L, SUPV3L1, SWI5, SYCP1, SYF2, SYNJ1, SYS1, SYVN1, TACC3, TADA1, TADA2B, TAF1, TAF10, TAF11, TAF12, TAF13, TAF6, TAF9, TAMM41, TANGO6, TASP1, TBC1D19, TBC1D23, TBC1D25, TBC1D31, TBC1D7, TBCD, TBL2, TBL3, TCAIM, TCF25, TCHP, TCP11L1, TCTN2, TDRD1, TDRD12, TDRD3, TDRKH, TELO2, TEP1, TEX10, TEX9, TFB1M, TFB2M, TFG, THADA, THNSL1, THOC1, THOC2, THUMPD1, TIMCC, TIMM22, TIMM29, TIMM44, TIMM50, TIMM8B, TK2, TLK2, TLR7, TM6SF2, TM9SF1, TMA16, TMEM115, TMEM129, TMEM130, TMEM145, TMEM161B, TMEM177, TMEM18, TMEM209, TMEM223, TMEM259, TMEM33, TMEM53, TMEM62, TMEM65, TMEM67, TMEM94, TMF1, TNNI3K, TNPO3, TOE1, TOMM70, TONSL, TOPBP1, TPX2, TRAIP, TRAP1, TRAPPC10, TRAPPC12, TRAPPC2L, TRAPPC8, TRIM37, TRIM45, TRIP11, TRIP12, TRIP13, TRIT1, TRMT1, TRMT10A, TRMT10C, TRMT11, TRMT44, TRMT5, TRRAP, TSR2, TSR3, TTC1, TTC12, TTC17, TTC23, TTC27, TTC32, TTC5, TTC6, TTI1, TTLL10, TTLL11, TTLL2, TTLL4, TTLL7, TUBE1, TUBGCP5, TUBGCP6, TXNL4A, TYMS, TYW1, U2AF1, UBA5, UBAC2, UBE2J1, UBE2S, UBE3A, UBE3C, UBE4A, UBFD1, UBIAD1, UBR5, UBTD2, UBXN11, UBXN7, UFL1, UGCG, UGDH, UHRF1, ULK4, UMPS, UPF1, URB2, UROD, USO1, USP10, USP14, USP19, USP24, USP3, USP38, USP39, USP47, USP48, UTP14C, UTP15, UTP18, UTP20, UTP23, UTP25, UTP4, UXS1, VAC14, VBP1, VEPH1, VPS13D, VPS35, VPS37A, VPS50, VPS51, VPS54, VRK1, VWA8, WASHC4, WDFY3, WDR12, WDR18, WDR19, WDR24, WDR3, WDR38, WDR4, WDR44, WDR46, WDR54, WDR6, WDR74, WDR75, WDR76, WDR81, WDR83, WHAMM, WRAP53, WRNIP1, WTAP, XPC, XPNPEP3, XPOT, XRCC3, XRCC5, XRN2, XXYLT1, XYLB, XYLT1, YARS2, YIPF3, YIPF6, YJU2, YTHDC2, ZC3H15, ZDHHC21, ZDHHC24, ZDHHC6, ZER1, ZFYVE26, ZFYVE28, ZMYND11, ZNF236, ZNF341, ZNF407, ZNF507, ZNF598, ZNF622, ZNHIT2, ZNRD2, ZPR1, ZRANB2, ZSWIM2, ZSWIM8, ZW10, ZWILCH, ZZEF1

Column: Table3.XLSX-Sheet1-Unnamed_21
Caption: Click here for additional data file
Genes (1180): AAAS, AAMP, AAR2, AASDH, AATF, ABCC10, ABCE1, ABCF1, ABCF3, ABHD16A, ABHD17C, ABT1, ACADSB, ACAP2, ACOX1, ACP6, ACTR5, ACTR6, ADARB1, ADAT1, ADCK1, ADHFE1, ADIPOR1, ADSL, AGPAT1, AGPAT4, AGPAT5, AHSA1, AIMP2, AIP, AKAP10, AKTIP, ALAD, ALDH18A1, ALDH9A1, ALG11, ALG8, AMDHD1, AMFR, AMMECR1, ANAPC1, ANAPC10, ANAPC4, ANAPC7, ANKMY2, ANKRD13C, ANKS6, ANO10, AOC1, APEX1, ARCN1, ARHGAP18, ARHGEF7, ARL3, ARL6, ARMC3, ARMC6, ARMH3, ARV1, AS3MT, ASCC2, ASF1B, ASH2L, ASL, ATAD2, ATG12, ATG4A, ATM, ATP13A1, ATP23, ATP6V1C1, ATPAF2, ATR, ATXN3, AURKA, B4GALT7, B4GAT1, BAG1, BAZ2B, BBS5, BBS7, BCAS2, BCL3, BIVM, BLM, BMPR1B, BMS1, BOP1, BPNT1, BPNT2, BRAP, BRIX1, BTBD10, BTBD9, BUB3, BYSL, C2CD5, CABLES1, CACTIN, CALML4, CANT1, CANX, CARM1, CASP6, CATIP, CATSPER3, CCAR1, CCDC112, CCDC13, CCDC138, CCDC148, CCDC170, CCDC174, CCDC39, CCDC40, CCDC42, CCDC47, CCDC88C, CCNJL, CCT2, CCT6A, CDAN1, CDC14A, CDC20, CDC6, CDC7, CDK1, CDK10, CDK17, CDK19, CDK20, CDK9, CDKL2, CDT1, CELF2, CEP120, CEP131, CEP76, CEP78, CEP83, CERS1, CETN3, CFAP100, CFAP119, CFAP157, CFAP184, CFAP20, CFAP206, CFAP221, CFAP251, CFAP263, CFAP299, CFAP44, CFAP45, CFAP52, CFAP70, CFAP99, CHCHD4, CHEK1, CHEK2, CHORDC1, CHST14, CIP2A, CIRSR, CLASP1, CLNS1A, CLP1, CLPTM1, CLPTM1L, CLXN, CMSS1, CNOT10, CNOT6L, CNOT7, COASY, COG1, COG2, COG8, COQ5, COX10, CPSF2, CPSF3, CREM, CROT, CRPPA, CRYL1, CSDE1, CSGALNACT1, CSNK1A1, CSTF2, CTR9, CTU2, CUEDC2, CWC15, CWF19L1, CWF19L2, CYCS, DBR1, DCAF12, DCAF7, DCLRE1C, DCPS, DCTD, DCTN2, DDB2, DDI2, DDIT4L, DDX10, DDX21, DDX24, DDX43, DDX46, DDX47, DDX52, DDX55, DDX56, DENND11, DENND5B, DENND6A, DEPDC5, DERA, DESI1, DHDDS, DHODH, DHX34, DHX36, DHX37, DISP3, DMAP1, DNAAF10, DNAAF19, DNAAF4, DNAAF5, DNAH7, DNAI1, DNAI4, DNAI7, DNAJA2, DNAJA3, DNAJB12, DNAJC1, DNAJC10, DNAJC2, DNAJC25, DNAJC27, DNAJC7, DNAJC9, DNMT1, DNPEP, DNPH1, DOCK7, DOLPP1, DPCD, DPH2, DPH5, DPP3, DPP9, DPY19L1, DPYS, DRC2, DRC7, DRG2, DUS3L, DUT, DVL3, DYRK2, DZANK1, E2F2, E2F4, EAPP, EBNA1BP2, ECH1, ECHDC3, ECT2, EDC3, EDC4, EDEM3, EEF1E1, EEIG1, EFCAB7, EFHC1, EFHC2, EFL1, EGLN1, EI24, EIF2B3, EIF2B4, EIF2S2, EIF3B, EIF3C, EIF3G, EIF3H, EIF3K, EIF3L, EIF3M, EIF4A1, EIF4E2, EIF4G2, ELAC2, ELMO1, ELOB, ELP4, EMC10, EMC2, EMC8, ENGASE, ENKD1, ENTPD6, EPC1, EPHX4, EPN2, ERAL1, ERCC6L, ERCC6L2, ERCC8, ERH, ERI1, ERLEC1, ERP44, ESCO1, ESF1, ESS2, EXD3, EXO5, EXOC5, EXOSC1, EXOSC10, EXOSC2, EXOSC3, EXTL3, EZH2, F8A2, FAABTP, FAM20B, FANCI, FASTKD4, FAT1, FBXL7, FBXO16, FBXO28, FBXO9, FBXW2, FCSK, FDPS, FDX1, FEM1B, FGFR1OP2, FH, FLAD1, FLII, FNDC3A, FNIP2, FNTB, FOXRED2, FPGT, FRAS1, FZR1, G6PC3, GAK, GALE, GALNT2, GALNT7, GALT, GAPVD1, GBA2, GDPD1, GDPGP1, GET3, GET4, GFER, GFI1, GFM1, GFM2, GFOD1, GFUS, GGA3, GID8, GINS1, GINS2, GIPC2, GLOD4, GLRX3, GLUL, GLYCTK, GM2A, GMDS, GMPS, GNL1, GNL3L, GNPTG, GOLPH3, GORASP2, GPATCH4, GPC6, GPCPD1, GPHRB, GPN2, GPR155, GPR180, GPX7, GREB1L, GRIA2, GRIPAP1, GRWD1, GTF2B, GTF2E2, GTF2F1, GTF2H4, GTPBP4, GYS1, HACL2, HADHB, HAGH, HBS1L, HDAC8, HEATR1, HEATR5B, HELLS, HELQ, HERC2, HFM1, HGS, HHAT, HLCS, HLTF, HM13, HMBS, HMG20A, HNRNPH3, HNRNPL, HNRNPR, HNRNPUL1, HOOK3, HPDL, HPSE, HS2ST1, HSCB, HTT, HUWE1, HYI, HYKK, ICMT, IDUA, IFT27, IFT52, IFT57, IFT74, IFT80, IFT88, IK, ILF2, ILRUN, IMMP1L, IMP4, INPP1, INPP5A, INPP5E, INSC, INTS1, INTS10, INTS13, INTS4, INTS7, INTS8, IPO7, IQUB, IRAK1BP1, ISY1, ITFG2, JMJD6, JOSD1, KANSL2, KAT14, KAT7, KAT8, KATNAL1, KATNAL2, KDM1B, KDM2A, KIF15, KIF16B, KIF4A, KIFAP3, KIN, KLHL28, KPNA6, KRR1, KYNU, L3MBTL4, LARP6, LARS1, LARS2, LDAH, LIN37, LIN9, LMBRD2, LNPK, LPCAT3, LRP6, LRRC45, LRRC57, LRRC9, LRRCC1, MADD, MAEA, MAN1A2, MAN2B1, MANF, MAPDA, MAPK7, MAPKAP1, MARCHF5, MARS2, MAT1A, MBD2, MBTPS1, MBTPS2, MCAT, MCC, MCM5, MCM7, MCMBP, MCRS1, MCU, MED17, MED18, MED21, MED8, METAP1D, METTL14, METTL15, METTL3, METTL5, METTL6, METTL9, MEX3B, MFAP1, MGAT1, MGAT2, MGAT4A, MGLL, MINDY2, MINDY3, MINDY4, MKS1, MLH1, MMAA, MMADHC, MMS19, MND1, MNS1, MOCS1, MORF4L1, MORN1, MPHOSPH10, MPND, MPPE1, MRPL13, MRPL15, MRPL17, MRPL19, MRPL24, MRPL4, MRPL45, MRPL47, MRPL49, MRPL54, MRPS10, MRPS16, MRPS22, MRPS28, MRPS9, MRTO4, MSTO1, MTF2, MTHFD2, MTIF2, MTO1, MTOR, MUS81, NAMPT, NAPG, NARS2, NAT10, NCAPD2, NCAPG, NCAPH, NCAPH2, NCBP1, NCBP2, NCKAP1, NCSTN, NDOR1, NDUFAF6, NEK1, NEK2, NEK7, NEK9, NELFB, NELFCD, NEMP1, NEURL2, NF1, NFKBIL1, NFRKB, NGLY1, NICN1, NKIRAS2, NLK, NMT2, NOB1, NOC2L, NOC4L, NOCT, NOL10, NOL6, NOL9, NOP56, NOP58, NOSIP, NOX4, NPC1, NPRL3, NR2C1, NSDHL, NSUN4, NSUN5, NTHL1, NTMT1, NTN4, NUDCD1, NUDT1, NUDT13, NUDT9, NUP133, NUP160, NUP188, NUP43, NUP54, NUP85, NUP88, NUS1, NVL, OAF, OGFOD3, ORC2, ORC4, ORC5, OSBPL11, OSBPL1A, OSBPL9, OSCP1, OSGEP, OTUD5, OTUD7A, OVOL2, OXA1L, OXSM, PAF1, PAFAH1B1, PAN3, PAQR6, PARN, PARP16, PARP2, PAXBP1, PCID2, PCSK7, PDCD6, PDCD6IP, PDCL3, PDP1, PDPK1, PECR, PES1, PEX13, PEX16, PEX2, PEX5, PEX7, PFAS, PFDN1, PGAP1, PGAP4, PGGT1B, PGM2, PHF10, PHF12, PHF5A, PI4K2A, PIBF1, PIGG, PIGN, PIGU, PIK3C3, PIM3, PIN1, PINX1, PITPNM1, PIWIL1, PKMYT1, PLA2G7, PLAGL1, PLD6, PMM2, PMPCA, PMS1, POFUT1, POGLUT1, POGLUT2, POLA1, POLA2, POLB, POLD1, POLD2, POLE, POLE2, POLG, POLR1A, POLR1F, POLR2B, POLR2D, POLR2F, POLR3B, POLR3E, POLR3H, POMT1, PORCN, PPAN, PPAT, PPCS, PPFIBP1, PPID, PPIL4, PPM1F, PPP1CB, PPP1R42, PPP1R7, PPP2R3C, PPP5C, PPP6C, PPP6R3, PRDM10, PRELID1, PRELID3B, PREPL, PRIM1, PRIM2, PRIMPOL, PRMT3, PRMT5, PRP4K, PRPF18, PRPF3, PRPF38A, PRPSAP1, PSAT1, PSMB3, PSMD1, PSMD11, PSMD13, PSMD6, PSMD8, PSPH, PTCD3, PTDSS1, PTDSS2, PTGR3, PTK7, PTP4A3, PTPA, PTS, PUF60, PUM3, PUS1, PUS3, QKI, QTRT1, RAB10, RAB33B, RAB3IL1, RAB43, RABEPK, RABGEF1, RABIF, RAC1, RACGAP1, RAD1, RAD17, RAD21, RAD50, RAD51, RAE1, RALA, RANBP1, RANBP10, RAP1GDS1, RASA1, RB1, RBBP5, RBM17, RBM22, RBM23, RBM45, RBPJ, RBSN, RCBTB1, RCL1, RCOR3, RECQL5, RELCH, REXO1, RFC1, RFC2, RFC3, RFC4, RFC5, RFWD3, RGS22, RIOK1, RIOK2, RMC1, RNASEH2A, RNF121, RNF139, RNF144A, RNF32, RNGTT, RNPC3, ROPN1L, RPA2, RPAP1, RPF1, RPF2, RPGRIP1L, RPS6KA3, RPS6KB1, RPUSD1, RPUSD2, RPUSD4, RRAGA, RRP12, RRP15, RRP7A, RRP9, RTEL1, RTF1, RTF2, RTKN2, RTRAF, RWDD1, SAC3D1, SACM1L, SAMD4B, SAMM50, SARAF, SART1, SASS6, SBNO1, SCFD2, SCO2, SEC13, SEC14L5, SEC22B, SEC23IP, SEH1L, SELENOT, SEMA3D, SENP8, SERAC1, SERGEF, SET, SETD4, SF3A1, SF3B2, SF3B4, SFMBT2, SFXN1, SGCD, SH3RF1, SHQ1, SIL1, SIRT1, SIRT3, SIRT7, SLC10A7, SLC15A4, SLC25A16, SLC25A19, SLC25A24, SLC25A29, SLC25A3, SLC25A32, SLC25A35, SLC25A43, SLC25A51, SLC26A11, SLC28A3, SLC30A1, SLC30A5, SLC30A9, SLC33A1, SLC34A2, SLC35A1, SLC35A2, SLC35B1, SLC35B2, SLC35B4, SLC35D4, SLC35F1, SLC36A1, SLC38A7, SLC38A9, SLC39A11, SLC40A1, SLC41A1, SLC45A3, SLC49A4, SLC5A7, SLC61A1, SLC66A2, SLC75A1, SLC7A4, SLC9A8, SLC9D1, SLU7, SMAD9, SMARCAL1, SMARCB1, SMARCC2, SMARCD1, SMCHD1, SMG1, SMG6, SMG8, SMNDC1, SMPD2, SNRNP200, SNRNP25, SNRNP40, SNRNP70, SNRPD1, SNRPD2, SNRPE, SNW1, SNX17, SNX29, SNX8, SPAG7, SPAG9, SPNS1, SPOUT1, SPPL2B, SPPL3, SPSB4, SPTLC1, SRBD1, SRD5A1, SREK1, SRP68, SRPRB, SRRT, SRSF3, SRSF4, SSB, SSRP1, SSU72, ST6GALNAC2, ST6GALNAC4, STK40, STRN, STUB1, STX5, STX6, STX8, STYXL1, SUFU, SUGCT, SUPT7L, SUPV3L1, SURF4, SUV39H2, SUZ12, SYF2, SYNJ1, SYT7, SYVN1, TADA1, TADA2B, TADA3, TAF1, TAF10, TAF11, TAF13, TAF4, TAF6, TAF9, TAOK3, TARS1, TBC1D16, TBC1D19, TBC1D20, TBC1D23, TBC1D25, TBC1D31, TBC1D7, TBL2, TBL3, TBXT, TCF25, TCHP, TCP11L1, TEAD4, TECPR1, TELO2, TEX9, TFB1M, TFB2M, TFG, TFIP11, THNSL1, THOC1, THOC2, THUMPD1, TIAL1, TIMM22, TIMM44, TIMM50, TLE3, TM6SF1, TM9SF1, TMEM115, TMEM129, TMEM145, TMEM164, TMEM168, TMEM259, TMEM33, TMEM53, TMEM62, TMEM67, TMEM86A, TMF1, TMX1, TNPO3, TOE1, TOMM70, TPX2, TRAK1, TRAM1, TRAP1, TRAPPC2L, TRAPPC8, TRIM45, TRIP12, TRIP13, TRIT1, TRMT1, TRMT10A, TRMT10C, TRMT11, TRMT5, TSG101, TSR2, TSR3, TTC21B, TTC27, TTC32, TTC5, TTC6, TTC8, TTI1, TTLL10, TTLL11, TTLL7, TUBE1, TUBGCP6, TWNK, TXNL4A, TYMS, TYW1, U2AF1, UAP1L1, UBA5, UBB, UBE3A, UBE4B, UBFD1, UBIAD1, UBLCP1, UBR5, UBTD2, UBXN7, UFL1, UGCG, UGDH, ULK4, UMPS, UNC119B, UNC45A, UNG, UPF1, UPF2, UPRT, UROD, USP14, USP38, USP39, USP4, USP47, USP48, USP49, UTP15, UTP18, UTP23, UTP25, UTP6, UXS1, VPS13D, VPS18, VPS26B, VPS35, VPS50, VPS51, VRK1, VWA3B, WARS1, WASHC3, WASHC4, WDFY3, WDR12, WDR18, WDR19, WDR24, WDR26, WDR3, WDR4, WDR44, WDR46, WDR47, WDR48, WDR54, WDR74, WDR75, WDR77, WHRN, WRAP53, WRNIP1, WSCD1, WTAP, XPC, XPR1, XRCC3, XRCC5, XXYLT1, XYLB, YARS2, YIF1B, YIPF3, YJU2, YRDC, YTHDC2, ZC3H12B, ZC3H15, ZDHHC17, ZDHHC23, ZER1, ZFYVE9, ZMPSTE24, ZMYND11, ZMYND12, ZNF598, ZNF622, ZNRD2, ZPR1, ZRANB1, ZRANB2, ZSWIM2, ZUP1, ZW10
